Gene lists read by software from the paper's tables and supplementary files (Rummagene). Names were converted to human gene symbols, whatever the organism studied; row order is not kept.

Genes (6): FST, GDF9, RPS18, TWIST2, USF1, USF2
Column: v1.xml-Table_1-Gene_name

Paper: PMC4286489
